Paper: PMC11323347
Source: Rummagene, which extracts columns of genes from supplementary tables. Genes are given as human symbols even where the study used another organism, and not in the table's order.

Column: 12890_2024_3207_MOESM1_ESM.xlsx-Total-Gene_name
Genes (50): SUPT7L TTC33 FCGR1A ST3GAL2 RPLP0 PGRMC2 KCNJ9 SPATA2L CDC50A CTSZ STYK1 HMGCLL1 ADAM15 PRKRIP1 BMERB1 CCDC13 STAT1 LIPA ABHD16A CTSB KCNK4 XRCC2 MAPKBP1 RPS16 CNTLN TMEM106C C4orf46 B2M IRF1 RPL36 PSMG3 ANKRD36B APMAP CTSD RPL23 LYRM2 C1QB GPNMB PRMT8 TMX3 ATP5MG CT47B1 CAPG BARHL2 HLA-DRA ASPNAT APOC1 CTSS PTBP1 OBSCN

Column: 12890_2024_3207_MOESM1_ESM.xlsx-T_cell-Gene_name
Genes (50): CDC50A CXCL16 OR2A14 HNRNPCL4 MEPCE TP53INP2 PFDN5 IFITM2 LRATD2 DDI2 FCGR1A PTMS ZNF740 CYP2A6 APBB3 TYROBP KRTAP29-1 C15orf62 PPP4R3B BARHL2 ZNF841 PPA1 PLA2G3 ZNF574 ANKRD12 TET3 PDZD2 BBS2 ADAM15 ZCCHC10 STYK1 RPS16 UTRN SRSF9 C1QB SLC24A4 PGD PTBP1 OR2A1 CCT5 TCF4 ARHGEF40 TMX3 CCR1 CORO1C ACSS2 ARPP19 ACSF2 CRHR1 MAPKBP1

Column: 12890_2024_3207_MOESM1_ESM.xlsx-Macrophage-Gene_name
Genes (50): CD52 SOAT1 IGSF6 TMSB4X SLC35E2B KRTAP12-3 IFIT3 LIPA COX5A WARS1 LACTB PDE4DIP SLC15A3 FCGR1A HLA-DRA GRN PRDX1 HLA-DOA CYP27A1 FBP1 GNS RPS6 ACE EPSTI1 MVP PLEKHO2 CTSS ATP2A2 ARPC3 LGALS3BP TALDO1 CTSZ ASAH1 CXCL16 CSTB LARP4B GNB2 APOL6 GPNMB CAB39 SDCBP OSCAR PLD3 HLA-DMB ACP5 TFRC CTSC LAMP2 RPS17 CTSD
